Paper: PMC7305608
Gene lists read by software from the paper's tables and supplementary files (Rummagene). Names were converted to human gene symbols, whatever the organism studied; row order is not kept.

Column: 13195_2020_Article_641.nxml--Protein_name
Caption: proteins identified that were not found in the list shown in Table 1. Table **2**  Proteins more abundant in AD relative to control patients, when both are first normalized to their respective soluble fraction. The ratio of AD to control is presented. A Welch’s t test was performed to assess statistical significance between the two groupsGSNFASNXRCC6GPICADPSUBA1XRCC5PGAMHSP90AB1ATICHSP90AA1CKBOGDHLHNRNPA2B1VPS35RAP1GDS1CORO1ADBNLUSP14
Genes (18): VPS35 HNRNPA2B1 CADPS RAP1GDS1 DBNL HSP90AA1 USP14 XRCC6 GSN CKB CORO1A HSP90AB1 FASN ATIC UBA1 OGDHL XRCC5 GPI

Column: 13195_2020_641_MOESM18_ESM.docx-0-Protein_Name
Caption: the ratio of the amount of protein in AD over control tissue. Supplementary Table **S7**  Additional file 18: Table S7. Lower molecular weight proteins that migrate above 200 kDa on SDS-polyacrylamide gels
Genes (36): SLC25A5 GFAP UCHL1 STX1B MAP2K1 GNAZ DBNL TUFM UBB CNP SLC25A6 TBCB HNRNPA2B1 AP2M1 HNRNPH1 PURA ADCY1 GNAO1 ACTC1 PRKAR2B PIP4K2A KIAA0513 PCBP1 MBP FLOT1 PCBP2 VDAC1 CBR1 ACTB VDAC2 MAP2K2 ACTG2 FTL SYT1 CKB PDXK

Column: 13195_2020_641_MOESM15_ESM.xlsx-data-gene
Caption: are also included along with UBA1 and USP14. The full list is in Table **S4**  Additional file 15: Table S4. All proteins normalized to soluble fraction and then ranked by spectral counts (using method from Table 2)
Genes (1089): CAPZB HSPG2 TUBA3E CHDH NDUFS8 ATP1A3 EPHA4 PACSIN1 RTN4 ACTN2 KRT2 H2AC14 PLP1 TNPO2 LMNB2 DNAJB2 ALB ARFGAP1 DLG2 NEFL RPL36AL TBCB RAB14 ARFGEF3 HECW1 PIP4K2B TRAPPC8 H2BC14 ATP2B2 HADHB IQSEC3 ALDOB PRDX5 MTCH2 ACTR2 VPS4A RAB6B H2BC12 GOT2 FTL LRP1 NCDN ACLY DPYSL5 LRRC47 CAMK2D SNTA1 ARHGDIA HBG1 STIP1 ARHGAP39 DDX39B NDUFB4 TLN1 ALMS1 ACTA1 UCHL1 RALB FYN SPTB NDUFV1 ILF3 MYH11 EPB41L1 H2AC12 CYC1 WDR37 ATP6V1E1 ATP6V0A1 DGKQ TTN RAC2 RAB1B TXNRD2 H2AX CCT7 VPS29 CKMT1B DYNC1I1 UBC H2BC18 NIPSNAP2 CORO1B COX4I1 DHX9 PTGDS TUBA1C CAMK2B MAST3 HIP1R FAM171A2 SPTBN1 BSN POTEI CAPZA2 CDH13 COL1A2 CYFIP2 RAP1GAP GAP43 NCEH1 KRT1 HNRNPA1 ATP6V1G2 RAB3GAP2 HSP90AB1 CYFIP1 KIF5C CNDP2 ACO2 L1CAM RAP1B VPS35 GABRA1 ANXA7 ADD3 HSPA12B MDH2 BCAS1 PAK1 CAMSAP2 DLD HSPE1 AARS1 CFL2 APP H3-3B SH3GL3 OPALIN RPL4 ESD DYNC1H1 ELAVL4 KLC1 ATIC FARSB TRIM3 PTGES3 PPFIA3 NFS1 DDX5 INA RASGRF2 MAG HNRNPR FTH1 EIF4A1 PKLR BIN1 CAMK2A RTCB TALDO1 ANXA5 PTPRN MIF PIP5K1C RHOC AP2B1 TWF2 HNRNPA2B1 UBA1 CTNND1 EHD3 VDAC3 NEFH LAMA5 MLC1 CDC42 H2AC7 IDH3A H2AC1 SEC23A FGB PDXP SDHA LARP1 ECHS1 CNTNAP1 ESYT1 CLIC4 SELENBP1 GPD2 SORBS1 FARSA NUCLEOLIN H1-4 RAB6A NIPSNAP1 TRIM2 HSPA12A GDA KRT9 SNX4 DBNL SH3GL2 SNAP91 ATP6V1C1 PIN1 FLOT1 TNC MYL6 C3 MFN2 RAB7A DES AQP4 RTN1 SNX1 PAK3 ARHGEF2 NME1 ANXA6 SRCIN1 LIN7A TF SLC25A3 SYNPO TUBB3 DMTN MYL9 GNA14 RAC1 TUBA1B HEPACAM BRSK2 CRYAB PFKP CADPS NDRG2 DDAH2 HSD17B4 YWHAZ SYN2 LASP1 SH3GLB2 YWHAQ SLC25A11 ACTN3 TARDBP PPFIA2 GNAI2 PTPRZ1 MAP1A MYADM YWHAE FGA WARS1 HK1 PALM CSRP1 SV2B PRSS1 WDR13 SNX3 ACAT1 NDUFS7 MPP1 MATR3 H2AC4 MAT2A PDHB SDR39U1 PRDX3 QDPR CASK PRDX6 PFN2 H1-2 SYP GRIA2 SFXN1 MOG ATP1B2 SYT2 ATP1A1 NCKIPSD MYL12B WDR1 ACTN1 OPTN ATP2B4 KIAA1549L PSD3 MAOA TUFM CKMT1A MAOB PTPA HSPA6 H2BC26 GNAQ PHACTR1 GAPDH NCKAP1 DLST GNA13 PRKCG KIF5A CCT8 PSMD2 COL14A1 GAS7 SYN3 COL6A1 MPP2 PPIA TUBB2A RPS27A TUBA4A H1-0 APOL2 OLA1 OXCT1 PRDX4 COL6A3 HBD ACTG2 ATAD3A FLNC EPB41L2 PGAM1 ADGRV1 KRT6B NFASC PSMC2 PSMC3 MOBP TBCD TUBA3C EEF2 UQCRC2 PPME1 H2BC13 TSPAN7 AHNAK2 DGKZ ARHGEF7 DDAH1 STXBP6 HSPA1L TPI1 AHNAK NME1-NME2 SUCLG1 ABR LANCL1 ACTN4 MYO18A TPM3 ALDH9A1 CLASP2 CD81 CAMK4 CKMT2 GNAI1 PCBP2 BRAF PLLP PKP4 PIP4K2C PLPBP HNRNPUL2 NEBL PCBP1 AJM1 HSP90AA1 SRGAP3 CORO1A GNB1 TPM2 CARNS1 ANKFY1 GSK3B MTCL3 HADHA GLUD1 CDC37 YWHAG PURB FLNB ATP2A2 CKM SLC44A1 NNT PRKAR2B RAB3A MDH1 RAB1A TPPP HBG2 DMWD DDX17 TPM1 TRAP1 FN1 RAB35 CDK5 OXR1 RPL7 TUBB PSMC6 UBB PEBP1 HSPA4 PGD DNM3 SIRPB1 RPL6 H3-7 H2AC6 COL4A1 LGALS1 TUBA8 TUBB1 ACAT2 HSP90B1 NCAM2 CDC42BPB SACM1L PHYHIP MTHFD1 EPN1 CTNNA1 DLGAP2 KIF1A SFXN3 SGSM1 GNAO1 HAPLN2 STX1B ITSN1 BCR NEFM PITRM1 TUBB8 PEA15 HNRNPC SOD1 RAPGEF2 NDUFA13 TBC1D10B KIAA0513 STXBP1 GAK CD9 ARHGAP44 RAN TMOD2 PHYHIPL TRIO LAP3 ACTBL2 ATP6V0D1 ENPP6 AP3B2 ELAVL2 CIT LRPPRC MYH14 KRT5 STK32C BCAS3 ATP5PD PGAM4 ARF3 INF2 ELAVL3 HP ACTR1B TAGLN3 ENO3 TLN2 DCLK2 CS APOE PDCD6IP PHB1 GNB2 PRRT2 ATP4A RPL19 ALDH7A1 PPP2CB TKT CEND1 HBA1 DCN CYRIA SLC1A3 IGSF8 DBN1 H2BC11 MAP2K2 GDI2 RPH3A BRSK1 IQSEC2 SRSF4 HNRNPU GLS GRIN1 ATP2B3 GET3 AMER2 ACTR1A PDHX H2AC21 CASKIN1 GPM6A XRCC5 GSTP1 PDXK PGRMC1 H2AJ CBR3 ARHGAP1 DCLK1 HKDC1 RAB5B CACYBP TPM4 CTSD MAPRE3 SUCLA2 PRKAR2A NEGR1 FMNL2 PPP2R2A PSMC1 DDX1 PDE2A LLGL1 PPT1 ATP5PB CTNNB1 CNN1 PPFIA1 DLGAP3 NSF PFKM SYT1 PCMT1 KBTBD11 SYNGAP1 SLC25A4 SLC25A12 CD59 HP1BP3 CEP170B PTPRS ATP1A2 LAMC1 DDX3X GNA11 PRKCE PREPL UBA52 SCN2A SPTAN1 GFAP MARCKS CAND1 LONP1 NAPA JUP OPCML AMPH FH HSPA9 FBXO2 EIF4A2 TUBAL3 ATP5F1E NDUFS2 VAT1 OGA SLC12A5 VSNL1 C2CD4C RPS9 PGK2 CACNA2D1 HNRNPK PRKAA2 ARHGAP35 ATP1A4 MAPT DCTN1 ALDH5A1 VIM SEC22B OPA1 SNAP25 MAP6 TNIK USP14 DGKB TOMM70 ABLIM2 SPTBN2 COASY KRT10 HSPD1 SYN1 PTPRD NDUFS3 CHCHD3 VCL CLTC MAP2 CAMK1D KHSRP H1-6 EEF1A2 DLG4 PCBP3 FN3K HNRNPL ANK3 SLC4A1 CADPS2 SNCB YWHAB DPYSL4 PLXNA1 VCP CYCS GPHN C4B VPS4B ITPKA MADD MBP PPP2R1A EEF1G ABAT ALDOC RIN1 HUWE1 IMPA1 AHCYL1 COX6B1 FASN PDHA1 PLCD3 IDH3G CHMP4B ATP5F1A ACOT7 UNC13A FAM171B STRAP ACAA2 THOC2 CCT4 HNRNPH1 SHANK3 AHCYL2 CSNK2A3 PHPT1 MACF1 GNB4 ATP12A H4C1 KIF2A LAMB2 GSN MPRIP PANK4 SEC14L2 SPTBN4 MFF ATP6V1D PLEKHB1 STK39 EPB41L3 GLUL RUFY3 GPI TJP2 RGS7 PTN PRKACB RAP1A KLC2 CLTA H2AZ1 PPP3CB NDUFB9 ATG3 NPM1 KIF5B ROCK2 PAFAH1B3 MLF2 CLTB MT-CO2 PPP1CC EEF1A1 PYGB A2M MAP4K4 PPP1R9B ATP5PO RPL13 TUBB6 COX6C MAP2K1 PPFIA4 DYNC1LI2 PRKCA TUBB4A ATP6V1A ACTR3 ANK2 MAPRE2 PC HSPA8 ACTB RDX H2BC5 HNRNPA0 VAMP2 PPP5C GRIPAP1 CA1 PPP2R5D AP2A2 H2BC21 H2AC18 USP5 ALDH4A1 PRKCB ST13 GSTO1 IMMT BLVRB PRKAA1 DNAJC6 RPL36A GNAZ H2BC17 HBB PI4KA CADM4 H1-3 ACTA2 UBXN6 CCT3 H2AZ2 MYO5A NDUFA8 CNRIP1 LDHA RHOT1 OTUB1 DPYSL3 RAB11FIP5 SBF1 MSN AGAP3 SHANK2 HNRNPH3 MGST3 PGK1 CADM2 SV2A MAPK3 ALDH2 RPL8 UBE2N CCT6A PTPN11 PLEC PPP2CA GRHPR AP3D1 ATCAY ANXA1 RPS6 H2BC3 GSK3A PURA ATL1 OGDHL H2AC11 NGEF RALA NCAN EZR HSPB1 SLC25A22 WDR47 HSPA1A MAPK1 RIMS1 CRMP1 BASP1 HSPA2 NCAM1 DAB2IP CKB CORO2B CYRIB PPIAL4D CANX CMPK1 PIP4K2A HNRNPH2 NDUFA9 ATAT1 PYGM BGN NAPB C4A MAP4 TOM1 RAB5C TUBA1A DNM2 KIF21A CISD1 FBN1 ATP1B1 CAMSAP3 PLCB1 LMNA RNH1 POTEE SLC25A5 PKM RPS8 CAVIN1 GRIN2B PRDX2 GPM6B HINT1 NRGN PDIA3 SLC17A7 GLIPR2 RTN3 SORBS2 ANKS1B GANAB ATP2B1 DNM1 TSC2 H2AC25 ENO2 ACSL6 SNCA PSAT1 CAMKK1 HMGB1 BCAP31 PGM1 PRDX1 ACTG1 GIT1 TUBB2B CAP2 NRCAM ALDH6A1 CADM3 SGTA AK1 CSDE1 GSTM3 CORO1C CAMKK2 PYGL GNB5 HSPA4L DYNC1LI1 PCLO RHOG AQP1 WDR7 CCT5 REEP5 PHB2 GATD3 ACTR3B CNTN1 SND1 CNKSR2 ME3 SLC3A2 PHGDH TINAGL1 SLC8A2 ALDOA BCAN AIFM1 RHOA SYNE1 RHOB MYO1D GNL1 CLTCL1 PPP3CA DGLUCY CPNE6 VDAC1 MAP6D1 NID1 TUBB4B TNR ARF1 THY1 LSAMP STMN1 AGRN AK4 LY6H GLUD2 CAMKV NDUFS1 CEP170 GAD2 SHMT2 EHD1 GABBR2 ENDOD1 ENO1 AFG3L2 CAT LDHB PCSK1N MCCC1 EIF4H SH3GL1 SIRPA H2BC9 PFKL FLNA DSTN RAB3GAP1 CYLD GNAI3 MAPK10 NPEPPS PPP1CA VARS1 H3C15 ICAM5 IQSEC1 RAP1GDS1 NPTN COL4A2 CTNNA2 IDH2 CLU TAGLN ACTC1 MAP1B CTSG DLAT CRYM NONO FGG PARK7 VDAC2 DNM1L NTRK2 HSPH1 H2BC15 NDUFB10 HSPA5 DMXL2 CTNND2 ARMC10 CA2 IARS2 CSNK2A1 HMOX2 PMP2 ADD2 PRELP NAPG SLC1A2 ATP6V1B2 H3-4 COX5A HAGH GNAS DLG1 LYNX1 ERC2 FARP1 KPNB1 CAMK2G HNRNPA3 GDI1 AKAP12 AKR1A1 VCAN AP2A1 IDH3B NDUFA5 UQCRC1 GSTM1 PACS1 TMPRSS13 AHCY ATP6V1H HNRNPM DDX3Y CNP DTNA SIRT2 MINK1 STX1A CBR1 NUP160 GDAP1 ANK1 NDUFA10 OGT ADH5 HNRNPDL MYH9 COL1A1 NTM H3C1 TCP1 PGAM2 CAP1 RAB3C AGL CFL1 YWHAH PTK2B RAPGEF4 RAC3 ANXA2 ATP5F1B VCPIP1 DLGAP1 ATP5F1C EPB41 SCCPDH SLC25A6 CKAP5 GUK1 BAIAP2 DBT OGDH SYNJ1 SCRN1 PKP2 DPYSL2 H3-3A MDK GJA1 AAK1 AP2M1 NME2 HNRNPD FSCN1 AP3M2 KRAS RAB10 KIF2C FBXO41 MYH10 H2AC20 AGAP2 ALDH1L1 CLDN11 SFPQ NDUFV2 CCT2 CRIP2 DSP MYL12A AK5 COPA NAP1L4 GOT1 FKBP8 XRCC6 AP1B1 KIAA1217 ADD1 ABLIM1 C2CD2L PPP1CB
